Gene lists read by software from the paper's tables and supplementary files (Rummagene). Names were converted to human gene symbols, whatever the organism studied; row order is not kept.

Genes (6): BCL7A BTG1 CD58 CDKN2A ETV6 KDM5A
Column: 277_2025_6410_MOESM3_ESM.docx-1-Unnamed_0

Paper: PMC12283436
